Paper: PMC6880434
Gene lists read by software from the paper's tables and supplementary files (Rummagene). Names were converted to human gene symbols, whatever the organism studied; row order is not kept.

Column: 12905_2019_Article_841.nxml--Case
Caption: results, neovaginal length, culture results, and eventual sexual intercourse results are presented in Table **2**  Post-surgical follow-upSc TC1C2C3C4C5C6C7
Genes (6): C2 C3 C4A C5 C6 C7
